Paper: PMC4167379
Gene lists read by software from the paper's tables and supplementary files (Rummagene). Names were converted to human gene symbols, whatever the organism studied; row order is not kept.

Column: v1.xml-Table_1-CYP
Genes (33): CYP3A7 CYP2C9 CYP2C8 CYP2W1 CYP2F1 CYP2B6 CYP3A4 CYP2C19 CYP2R1 CYP1B1 CYP7B1 CYP2D6 CYP2A7 CYP4Z1 CYP3A5 CYP4X1 CYP51A1 CYP2S1 CYP11A1 CYP4A11 CYP2J2 CYP4V2 CYP2A6 CYP2A13 CYP26A1 CYP4F2 CYP2U1 CYP1A1 CYP3A43 CYP4B1 CYP1A2 CYP2E1 CYP24A1
